Paper: PMC10895388
Source: Rummagene, which extracts columns of genes from supplementary tables. Genes are given as human symbols even where the study used another organism, and not in the table's order.

Column: Supplementary_Data.pdf-0-Unnamed_1
Genes (30): ABCG2, ADAM23, APC, CCNA1, CDH1, CDH13, CDKN1A, CDKN1C, CDKN2A, CSF1, ESR2, GLI1, GSTP1, HIC1, IGF1, IL6, JUN, KRT5, MAPK8, MMP2, NR3C1, PLAU, PTEN, PTGS2, RARB, SERPINE1, SFN, SFRP1, SLIT2, SNAI2

Column: Supplementary_Data.pdf-1-NME1
Genes (10): BCL2, CCND2, CCNE1, CST6, CTNNB1, NOTCH1, PRDM2, TGFB1, TWIST1, VEGFA

Column: Supplementary_Data.pdf-2-ADAM23
Genes (17): ABCG2, APC, BCL2, CCND2, CDH13, CDKN1A, CDKN1C, CDKN2A, CSF1, CST6, GLI1, GSTP1, IGF1, KRT5, PLAU, RARB, SFRP1
